Paper: PMC9296559
Gene lists read by software from the paper's tables and supplementary files (Rummagene). Names were converted to human gene symbols, whatever the organism studied; row order is not kept.

Column: 41467_2022_31508_MOESM7_ESM.xlsx-Test_1-Unnamed_1
Caption: changes have been facilitated through the evolution of the underlying protein-coding genes (Supplementary Data **4**)  Supplementary Data 4
Genes (30): ALS2CL, ANKRD12, APPL1, CDC50A, CFAP54, CGAS, CNIH1, CPSF6, ERCC5, EVPL, EXOC1, FETUB, GRXCR2, IL12B, IMPG2, KATNBL1, LRTM2, MAP3K7, MCF2, NAALAD2, NFIA, NOMO1, NPAS2, RPRD1B, SIAH2, TBXT, TCOF1, TEDC2, TFRC, YRDC

Column: 41467_2022_31508_MOESM7_ESM.xlsx-Test_2-Unnamed_1
Caption: changes have been facilitated through the evolution of the underlying protein-coding genes (Supplementary Data **4**)  Supplementary Data 4
Genes (52): AIFM2, ALPK3, ALS2CL, C4A, CALCRL, CASP1, CASP6, CCDC40, CCNE1, CCNF, CDC25A, CEP112, CERS3, CFAP44, CFAP52, DHRS12, ELL, ENTPD2, EVPL, FNDC3B, FOXP1, FREM2, GAPDH, GOLPH3, GPR160, GUCY2C, HSCB, IPCEF1, ITGB2, KIF23, LMNB2, LRTM2, MXRA7, NFE2L2, PADI1, PLG, PLPP5, PRSS12, RC3H2, RNF7, RPA1, RRP1B, SCARB2, SFI1, SMAD3, SRF, TBXT, TMEM132D, TNMD, UPK1B, VWDE, WNT7B

Column: 41467_2022_31508_MOESM7_ESM.xlsx-Test_3-Unnamed_1
Caption: changes have been facilitated through the evolution of the underlying protein-coding genes (Supplementary Data **4**)  Supplementary Data 4
Genes (23): CALHM4, COL17A1, CREB3L1, DIAPH1, DUSP1, ERN2, EVC, FASTKD3, GBA1, KIF26B, LRP2, LRRK2, LTA4H, MAGI3, MON2, NUCLEOLIN, OVCH2, PCDHGC5, SMARCAD1, SPEG, STIMATE, SVOP, TULP1

Column: 41467_2022_31508_MOESM7_ESM.xlsx-Test_4-Unnamed_1
Caption: changes have been facilitated through the evolution of the underlying protein-coding genes (Supplementary Data **4**)  Supplementary Data 4
Genes (12): COL5A1, CPEB4, DNTT, GRHPR, LCTL, LGR5, LUZP1, OSBPL5, OTOG, RPA1, SESN1, TTLL4

Column: 41467_2022_31508_MOESM7_ESM.xlsx-Test_5-Unnamed_1
Caption: changes have been facilitated through the evolution of the underlying protein-coding genes (Supplementary Data **4**)  Supplementary Data 4
Genes (8): CGAS, DNAH3, JMJD1C, PDE4DIP, RAVER2, RORB, TOR1A, TUT4

Column: 41467_2022_31508_MOESM7_ESM.xlsx-Test_6-Unnamed_1
Caption: changes have been facilitated through the evolution of the underlying protein-coding genes (Supplementary Data **4**)  Supplementary Data 4
Genes (43): A2ML1, ABCA4, ACAN, ANKZF1, CACTIN, CGAS, CREB3L1, ECHDC1, ERN2, FAS, FASTKD3, GGA1, HMGB3, IDH3B, INPP5A, KALRN, KIF26B, LTA4H, LYST, MAGI3, MCTP1, MEIS2, MISO1, MUC5B, OVCH2, PARP14, PCDHGC5, PDCL2, PIGR, PLXNB2, POLL, RAVER2, RGMA, RUFY3, SAP130, SERPINA1, SPEG, STIMATE, STK10, SUDS3, TRAF2, TXNDC11, VTCN1

Column: 41467_2022_31508_MOESM7_ESM.xlsx-Gene_related_to_taste_and_visio-Genes_related_to_taste
Caption: changes have been facilitated through the evolution of the underlying protein-coding genes (Supplementary Data **4**)  Supplementary Data 4
Genes (7): CHIA, RHAG, TAS1R1, TAS1R2, TAS1R3, TAS2R1, TAS2R3
